Paper: PMC9267429
Source: Rummagene, which extracts columns of genes from supplementary tables. Genes are given as human symbols even where the study used another organism, and not in the table's order.

Column: materials-15-04421.nxml--Plate_Specimen
Caption: ANSYS FEA on the abovementioned steel plates with differing opening positions are presented in **Table 3**  Steel plate specimens with differing opening positions and their respective maximum stress and displacement investigated by ANSYSS13S17S18S19S20
Genes (5): RPS13, RPS17, RPS18, RPS19, RPS20
